Paper: PMC12577093
Gene lists read by software from the paper's tables and supplementary files (Rummagene). Names were converted to human gene symbols, whatever the organism studied; row order is not kept.

Column: 12935_2025_3996_MOESM12_ESM.xlsx-UpGene-CCDC113
Genes (252): TRABD, ARHGEF4, KRTDAP, PTPRD, STYX, POLR1C, UBXN8, RAP1GAP2, LYG1, ECPAS, ARTN, ZNF276, MLXIPL, PAIP2B, TP53, PPIE, CREG1, NOC2L, GID4, SLC16A14, TRPM2, C6orf52, AFG3L2, HOOK2, XPNPEP3, TUT4, GGT6, DLL1, RBFA, IFT74, B3GNT4, SFXN4, NLRP2, GCH1, OSMR, TMEM170A, SHTN1, PHLPP1, ST6GAL2, CRLF3, FECH, TSPAN12, ECI1, CDHR1, ZNF594, CROCC, STEAP3, ESYT1, SRR, STOX1, METTL16, TRAF3, ODC1, MTR, RSAD1, MARS2, CLYBL, TARS3, TMEM254, ERLIN2, NISCH, DIPK1A, IFI30, PSORS1C1, FSAF1, EPPK1, PELP1, LRRC8B, GKAP1, SULT1C2, ATP5F1D, ODAD2, PYCR1, ADSS1, LRIG3, MRPL2, ACVR1C, TSLP, PDE4B, ING5, PCDHB14, PSIP1, DCAF4, SERPINI1, CBY1, MAK16, LZTFL1, GARIN5A, TMEM52, CNNM3, RETREG1, CYB5D1, CPS1, RGMB, PLD6, MYCN, ZDHHC11, MRM3, ZNF57, PRR14L, SH3GL2, NOB1, CCDC57, MTO1, STOX2, CCDC3, NT5M, NOTCH1, MTARC1, SF3A2, TRIT1, POLR2A, TDRD6, ZSWIM5, CEP68, MKX, RABL2B, TMEM183A, TRABD2A, KLHL9, CDC40, EEF1AKMT3, TTC19, PPIL6, ALDH1B1, SHANK3, OXSM, PLA2G12A, SPATA18, WT1, AFMID, RPS6KA2, AGTPBP1, SLC22A23, PISD, CDH3, TTLL3, NDUFAF4, SDHAF3, IFNLR1, CMTM4, PLPBP, SERPINB9, PTP4A1, CHCHD10, YBEY, DPH5, ZSWIM7, CRISPLD2, TCF3, PRELID3A, ALDH3A2, IL27RA, PAN2, PTPN2, C9orf72, TAF12, GLIPR2, TRPV1, RNF138, CA8, BMP8B, TTI2, DNAH1, RAB12, CAMKK1, HOOK1, MPP7, TSPOAP1, SLC29A1, VPS13D, GTSF1, ACOX2, CRK, KLHL28, SREBF1, ZUP1, FBXO16, EIF3L, LHPP, MYBBP1A, CHSY1, KANK3, FAAH2, RAVER2, ZNF543, PHF10, RREB1, CAD, DCAKD, EDRF1, PTGDR, SDR42E1, SEH1L, RFLNB, CPOX, CPNE7, TGIF1, NLE1, CLDND1, PAH, TOM1L1, RRP12, ZNF518B, MFSD12, ZNF121, ZBTB8A, DNAI4, VPS35L, EIF4E3, MAN2A2, LRRC41, MDN1, SRPK1, HNRNPL, WRAP73, REEP1, PALD1, MYCL, NUP88, FOCAD, ADGRV1, SRM, AGPAT5, MCTP2, HAS3, XPO5, CPM, CHAMP1, ISYNA1, IMPA2, NAP1L2, MKRN2, C1orf198, CBX2, JARID2, MRPS21, BEND3, CSPG5, RBPMS2, DYM, GRK3, MCM6, DPM3, APBA2, ADNP2, MCOLN2, ISOC1, SMCHD1, SUPT4H1, EFHC2, INTS10

Column: 12935_2025_3996_MOESM12_ESM.xlsx-DownGenes-CDKN2A
Genes (230): TGM2, ARL17A, PSMD10, HSPB8, SERINC3, AMDHD2, SEMA5A, TUSC1, RBM3, HPDL, PLEKHA7, CPEB4, BHLHE41, EPB41L1, SLC39A1, MX2, FBXO32, TRAK1, TTI1, ZNF827, EMC3, CCND3, TNFAIP2, CYLD, PPP1R3E, SPATS2L, UGCG, TM4SF1, IKZF2, OPTN, MRE11, SLC20A2, IFI6, MET, BST2, RRAS, CFLAR, SKAP2, RPP25, CTSA, PGCKA1, SCLT1, SESTD1, CHMP4B, IFI27L2, RASGRP3, ANKRD13A, BMPR2, SWAP70, DNAJC12, FMR1, COMMD9, ENC1, OTUB1, EIF2AK2, EFNB2, GCNT3, HIBADH, HOXC6, IGFBP6, CTSO, IFRD1, CMPK2, PXMP4, ZNFX1, PLAAT4, HYCC2, TMBIM1, ARHGEF28, GOSR2, GRAMD1B, H2BC12, PRRG1, SAMD9, SP110, HOXB8, ZMYND8, PLAG1, WNT11, IQGAP2, AURKA, GULP1, PTGS2, IFIT3, UBALD2, POLD4, PDLIM2, PURA, UBE2H, MAP7D1, TPCN1, CTNNBL1, HOXB6, SLC22A3, PAX6, TNFSF10, H3C8, SLC16A4, KIF18A, ZNF148, CIT, MMP1, XAF1, ATG4A, MFSD1, MGLL, POU5F1, SLC49A4, SLC35C1, BBX, AP1M1, MTMR11, ACSL4, RITA1, MAML2, DDAH2, SLC40A1, PPP1R3D, PLEKHM1, ATOX1, FTSJ1, TRIM31, CCDC9B, CAVIN3, IRF9, TGFBI, TAPBPL, OSER1, EFNA5, WDR45, ZDHHC9, SAMD9L, GCOM1, OASL, OGFR, TAP2, MDK, L1CAM, GBP1, ISG20, IREB2, EPSTI1, ARHGEF9, MRGBP, RABGAP1L, HLA-DMA, PLEKHS1, TP53RK, C17orf100, NRIP1, PLEKHA5, CPVL, TAF9B, PKM, B2M, NRP1, ZBTB18, CHCHD7, SEMA3A, TGIF2, GTPBP8, PTPN1, FRMD3, TIMM10B, SPSB2, PFKFB2, MMP7, IFI44, TBC1D1, APOL1, B4GALT5, WNT10A, RCAN1, ACOT8, MACF1, MALL, PTK6, ATOSA, TEAD1, CCDC85C, FAM107B, RHOC, FUNDC2, RGS19, PIK3CA, FAM50A, LHFPL2, GLYR1, IFIT2, SLC38A6, BIRC3, FGD6, TTYH3, RTN4, PMEPA1, H2AC8, CBX5, FAM3A, AMIGO2, JUN, ARSJ, DDX27, DDX60, PSCA, GLMP, PHF20L1, IFI27, RTF2, PSMB9, CDS2, MARCKS, CD74, MFSD11, TNFRSF11B, SDCBP2, BTBD16, LY75, TP53INP2, TMEM140, IFI35, MINDY1, ARL6IP5, SSPN, CEACAM1, SPMIP4, C1GALT1, C1orf56, LRATD2, IDH3G, DBNL
